Paper: PMC13765542
Gene lists read by software from the paper's tables and supplementary files (Rummagene). Names were converted to human gene symbols, whatever the organism studied; row order is not kept.

Column: v1.xml-Table_4-Treatment
Genes (5): CLIC1, BAG6, GPANK1, PRB3, C6orf47
